Paper: PMC12486737
Source: Rummagene, which extracts columns of genes from supplementary tables. Genes are given as human symbols even where the study used another organism, and not in the table's order.

Column: 13287_2025_4651_MOESM3_ESM.docx-0-Gene_RNA
Genes (10): ALPL, BGLAP, BMP2, BMP4, BMP7, GAPDH, HK2, IBSP, RUNX2, SP7
